Source: Rummagene, which extracts columns of genes from supplementary tables. Genes are given as human symbols even where the study used another organism, and not in the table's order.

Genes (11): ALPL BGLAP COL1A1 EEF1A1 MPP7 MYOD1 PPARG RPLP0 RUNX2 SOST YWHAZ
Column: 223_2025_1439_MOESM1_ESM.docx-0-Symbol

Paper: PMC12534256
